Paper: PMC3225566
Source: Rummagene, which extracts columns of genes from supplementary tables. Genes are given as human symbols even where the study used another organism, and not in the table's order.

Column: v1.xml-TABLE_1-Gene
Genes (7): CSPG4 FGF12 FGF2 FGFR1 GFAP MAG MBP
